Gene lists read by software from the paper's tables and supplementary files (Rummagene). Names were converted to human gene symbols, whatever the organism studied; row order is not kept.

Genes (97): GAL3ST1, SPHK2, KIT, ARSK, PSAPL1, ST6GALNAC6, GALC, NEU1, LYN, LAMC1, PSAP, ST6GALNAC3, SPTSSA, MAP7, LAMB1, SELL, ALOX12B, ARSI, HEXA, S1PR1, ST6GALNAC5, IL2, SFTPB, GBA1, B4GALNT1, SPTLC2, LAMA1, KDSR, ARSA, ACER1, ELOVL1, ASAH1, CERS2, ST8SIA3, ST8SIA5, DEGS1, SMPD3, ACER2, SMPD2, SPHK1, BAX, CERS5, SPNS2, A4GALT, CREM, SGMS1, HEXB, GBA2, GLA, PPT1, FA2H, ST8SIA1, SMPD4, DEGS2, SERINC1, STS, CTSA, ACER3, ST3GAL5, ARSF, SGPP1, TRAF2, UGCG, VAPB, SPTLC3, SGMS2, PRKD1, GM2A, ARSJ, PPM1L, SELP, CERS4, TH, ENPP7, SPTSSB, ASAH2, VAPA, ALOXE3, SUMF1, CSNK1G2, SGPP2, ARSH, CERS1, SMPD1, ARV1, NEU4, ARSD, GLB1, CERK, SGPL1, SPTLC1, ARSG, CERS6, NEU3, ARSB, CERS3, TEX2
Column: 12864_2024_10243_MOESM1_ESM.docx-0-Sphingolipid_metabolism_genes

Paper: PMC10976768
